Source: Rummagene, which extracts columns of genes from supplementary tables. Genes are given as human symbols even where the study used another organism, and not in the table's order.

Genes (6): ITGA4 KYNU IFITM2 S100A11 FPR3 TGFBI
Column: can-22-1570_table_s2_suppst2.xls-Sheet1-Table_S2_Gene_signatures_used_for_ssGSEA
Caption: Gene signatures used for ssGSEA  Click here for additional data file

Genes (6): P2RY12 SLC1A3 TMEM119 NAV3 SIGLEC8 CX3CR1
Column: can-22-1570_table_s2_suppst2.xls-Sheet1-Unnamed_1
Caption: Gene signatures used for ssGSEA  Click here for additional data file

Genes (17): SOX4 CCDC14 VCAN NES SPARCL1 CCND2 PDGFRA SPARC IGFBP5 SOX2 PTPRZ1 SOX11 SOX9 TNC MET EGFR CDK6
Column: can-22-1570_table_s2_suppst2.xls-Sheet1-Unnamed_2
Caption: Gene signatures used for ssGSEA  Click here for additional data file

Genes (16): C1QC RGS1 C1QA C3 PTPRC FCGR2A HLA-DRA HLA-DQB1 MSR1 HLA-DRB5 CD86 SPP1 C1QB CD74 CD14 ITGAM
Column: can-22-1570_table_s2_suppst2.xls-Sheet1-Unnamed_3
Caption: Gene signatures used for ssGSEA  Click here for additional data file

Genes (20): CD72 MMP12 SDS SLC16A10 CLEC10A CD207 LILRB5 CCL18 CD1B CD1E FCER1A CD1A FPR3 F13A1 ACP5 CD1C ADAMDEC1 CD209 FCGR2B TGFBI
Column: can-22-1570_table_s2_suppst2.xls-Sheet1-Unnamed_4
Caption: Gene signatures used for ssGSEA  Click here for additional data file

Genes (20): MLXIPL TLR3 MED12L TAL1 ST6GAL1 ACSM5 ACY3 HS3ST4 HAMP BHLHE41 TNFRSF13C SLC2A5 RYR1 PTCRA TMEM119 SCIN INKA1 LILRA4 IL1A P2RY12
Column: can-22-1570_table_s2_suppst2.xls-Sheet1-Unnamed_5
Caption: Gene signatures used for ssGSEA  Click here for additional data file

Genes (13): ARPC4 NHLRC2 BRK1 ACTR2 WASF2 ACTR3 RRAGA NCKAP1L CYFIP1 ARPC3 ARPC2 ABI1 AMBRA1
Column: can-22-1570_table_s2_suppst2.xls-Sheet1-Unnamed_6
Caption: Gene signatures used for ssGSEA  Click here for additional data file

Genes (18): CD40 CCR7 CXCL9 IDO1 TNF PTX3 IL12B CCL5 KYNU IL12A CXCL11 GBP1 IL23R IL6 IL1B MMP9 CXCL10 CXCL8
Column: can-22-1570_table_s2_suppst2.xls-Sheet1-Unnamed_7
Caption: Gene signatures used for ssGSEA  Click here for additional data file

Genes (23): CCL17 IL4R CD163 CD200R1 TGM2 STAB1 MMP1 CCL4 F13A1 IL10 ADORA3 CCL18 ALOX5AP ALOX15 IL17RB MMP12 CCL13 TG MARCO FN1 TGFB1 MRC1 TGFBR2
Column: can-22-1570_table_s2_suppst2.xls-Sheet1-Unnamed_8
Caption: Gene signatures used for ssGSEA  Click here for additional data file

Genes (10): PDGFRA SEC24C CHM ZEB2 DCN SPIDR SGK1 ZNF282 ACTN1 VAMP3
Column: can-22-1570_table_s3_suppst3.xls-Sheet1-Unnamed_3
Caption: Information of TAMs harboring tumor-derived mutations  Click here for additional data file

Paper: PMC9978884
